Source: Rummagene, which extracts columns of genes from supplementary tables. Genes are given as human symbols even where the study used another organism, and not in the table's order.

Genes (167): C19orf73, RSPO4, CHODL, KISS1R, SERINC3, TRIM9, MEX3B, PRC1, VPS18, MFSD11, UBE2L3, UNC79, GPX2, CPNE7, MEI1, CX3CL1, FBXO27, ST3GAL2, VPS35, ACTR5, RNF6, CA10, SS18L1, EPN3, ZNF154, DGCR2, SGSH, RIC8B, GSG1L, DENND6B, NUDT14, RAC3, ZNF181, MAPK1, USP51, LAMP5, TNK1, SACS, FBXO33, FOXRED2, SEPTIN6, UPK1A, PRNP, ACE, CPNE6, GCHFR, LYSMD4, ALOX12B, FITM2, SCARF2, SLC7A6, PRDM4, RMC1, KLK10, GDAP1L1, ABR, DACT3, KCNQ2, ZFP28, CHAC1, RSPH14, TRIM37, CRTC1, VSTM2B, SPATA2L, MAP2K4, CCNE1, EPS8L1, TUBG1, GPRASP2, ZNF528, POLR3F, CORO7, FGD1, GRIN2B, SVOP, ATL1, ZSCAN2, FAM174B, PDK3, KIAA0513, UPF3B, ATP9A, SIRPA, MPP2, VAPB, SLC23A2, NLE1, KNSTRN, ADPRHL1, ADCY9, ATP6AP1, LRRC37A2, ZFP64, DOC2B, PGRMC1, ZNF529, CFAP119, ZBTB45, PAFAH1B3, RAI1, CRB3, INO80C, SHC2, EVPL, SCAF1, NUDT15, GPI, CA4, AURKA, URB1, ELAVL3, FASN, PTPRA, ALDH1A2, FKBP1A, GPR68, REX1BD, IFNAR1, HEXIM2, FANCA, RNF128, CKMT1A, NRXN3, NECAB2, MRTFB, PGBD4, RDH11, HNRNPL, SLC25A42, NANP, VCPKMT, GPC3, DGCR6, LOC102724200, DYRK1A, LZTS3, CBLN2, ZNF584, KCNB1, PNPLA5, DOC2A, TNFSF9, PLA2G15, B3GLCT, MAP1LC3A, KCNH3, PI4KA, SYN3, RNPS1, KLHL13, L3MBTL2, MNT, PRPS1, ABCC1, DLG4, GNA11, SLC66A2, KLHDC4, KLHL34, CBX7, SIPA1L3, NDEL1, SLC47A1, CLCN7, MEGF8, FBXL20
Column: elife-70779-fig8-data2.xlsx-Raw_enrichment_results-Unnamed_1261
Caption: of the adjusted p-value of each term. See also Figure 8—source data 1 and **Figure 8—source data 2**  Enrichment results of the genes in the consensus module (colored ‘turquoise’)

Genes (170): CSTF1, PTGIS, SLC7A6, CSNK1D, TUBB4A, TSHZ3, BCR, STEEP1, RHOV, ZNF382, ZNF671, SULT1A2, BAHD1, PNPLA3, ABTB3, CPAP, UBQLN2, SPIRE2, LIAT1, CERS3, DCUN1D2, HRH3, TOM1L2, SYNJ1, XKR7, DNAJC28, CAMSAP3, NPIPA7, TMEM74B, SLC26A11, LRFN1, VPS33B, WDR76, KLHL26, ZNF280B, ZFP64, SYNGR1, TLCD3B, DPF1, MYH10, DDRGK1, ZCCHC3, LRRC28, LRFN5, ALOXE3, RAB15, FMNL1, WSCD2, RPH3AL, PVALB, SMPX, CORO7, ZNF653, ZNF28, CHP1, CDKL1, PABIR2, PDCD2L, APPBP2, IGLON5, NEUROD2, SEL1L, PPP1R16B, KCNK15, KLHL22, MADCAM1, USP51, PDYN, TMEM255A, YPEL1, LARGE1, YBX2, AKAP10, FBXL19, FZR1, CCDC47, LSM12, ZNF592, ZNF575, NCAM2, DGCR2, ACR, PROSER3, SLC23A2, GALR2, ZC3H7B, DUS1L, GPRASP3, POLR2E, PRPS1, TTC39C, TTPAL, CCDC88C, MGAT5B, GGT7, NETO1, CDK8, FBXO27, PAK3, CIAPIN1, MAPK8IP3, PARN, WDR44, PRDM15, PRMT7, BORCS8, CTU2, GNRH2, MBTPS1, NIN, SNAP29, LANCL3, DNAJA3, FRY, GSE1, UBE3B, SREBF2, ACTN1, DCAF11, ARHGAP44, ZNF132, CHGB, SLC39A6, SUGP2, ASB2, EEF1A2, GDI1, RORA, CYP24A1, PPP1R12C, FANCA, H4C16, RBFA, NRIP1, SEC23B, BTBD6, FNDC3A, ZNF470, CHAC1, GNAS, TUBG2, VAC14, SPATA2L, ORC6, CRK, PRPF40B, NLGN2, PRMT1, EFL1, RASL10B, SLC12A6, NOMO3, CACNA1G, SACK1D, HPRT1, SMG8, TXNDC16, GLCE, STRN4, RAP1GAP2, DMKN, PRR19, FITM2, ISM1, CCNE1, PPFIA3, CLTCL1, TOM1L1, ARL17A, ABCA3
Column: elife-70779-fig8-data2.xlsx-Raw_enrichment_results-Unnamed_1262
Caption: of the adjusted p-value of each term. See also Figure 8—source data 1 and **Figure 8—source data 2**  Enrichment results of the genes in the consensus module (colored ‘turquoise’)

Genes (168): MAPK3, STX1B, TFF3, FANCA, LRFN1, ASB7, GNB1L, EDN3, CCNF, ANKRD27, CCL3, RTF1, CCR10, TRIP11, KIF23, CHP1, SMIM45, NEURL4, TRPC5, MAPK1, IFNAR1, SLC25A42, HCN2, ZXDB, CABLES2, TASP1, RTL8C, CYP24A1, SSTR3, TLN2, RASD2, PSMD3, SART3, NSF, NOMO1, ATL1, LPCAT4, GART, SMIM17, CLTCL1, SEPTIN6, ATRN, GPHN, TIMM50, GPR137C, HES7, UBOX5, PGRMC1, PLCXD1, FAIM2, BCAS3, H2AJ, FOXK2, APP, ALPK3, TM6SF2, GH1, HDIP1, VSIG10L, SLC43A2, TSHZ3, CRTC1, FASN, P2RX5, PRMT7, PABIR2, DOK5, ZSCAN1, KIF3B, TEF, ZNF324B, CABIN1, TOP1, CPT1C, MOCOS, NRSN2, IPO4, UBL4A, ATP6AP2, ECSIT, NPIPA9, CBFA2T3, G6PC3, RIMS4, ZNF468, RCVRN, MGAT3, ATP8A2, FLRT2, PRDM4, RAE1, VPS18, USP25, NPHS1, SNPH, ZNF181, C16orf95, PROSER3, USP22, C1GALT1C1, STK35, MEGF8, RNF157, CDIP1, SPINT2, DNAJA3, UBQLN2, CA10, CDS2, HAPLN4, TCF25, GIT2, FAHD1, SULT1A1, SV2B, GALNT16, MAP3K14, PRR36, CBARP, P2RX6, MDGA2, TNFSF9, TK1, SLC17A7, ABHD12B, RSPH14, ENDOV, MSL1, TRMT6, HLF, ZNF407, CABYR, SLC24A3, CRIP2, WASF3, VPS53, SMPD3, POLR2C, MBTPS2, SYT5, DRG2, ZNF45, KL, CALB2, RTL9, MFSD12, BEX1, CPEB1, TRIM69, PI4KA, CCDC32, ZNF567, ADNP2, OTUB2, GAS6, GSS, FKRP, LIAT1, YPEL2, ELAC2, B4GALT5, LYSMD4, CDADC1, SPIRE2, SAMM50, STMN3, HSDL1, POLR2A
Column: elife-70779-fig8-data2.xlsx-Raw_enrichment_results-Unnamed_1263
Caption: of the adjusted p-value of each term. See also Figure 8—source data 1 and **Figure 8—source data 2**  Enrichment results of the genes in the consensus module (colored ‘turquoise’)

Genes (169): ZNF778, ZNF441, PRPSAP1, NTRK3, SNAP29, CSNK1D, DNMT3B, MYO15A, TIMP2, PTPRA, SLC7A4, DESI1, TEDC1, DDX24, GNAZ, RNF6, PPM1F, PACSIN2, MSL1, TRIM9, TIMM50, AP3B2, ATF5, SRSF6, RTF1, GMPR2, PTPRT, COX11, SLC37A1, FHOD3, KATNB1, DNAJC5, GNPNAT1, CAMKK1, EFNA2, YWHAB, BRSK1, CDIP1, SMPD3, EID2B, ZNF324, GGNBP2, ZNF829, RAB40B, TGFBR3L, PMEPA1, SPIN3, RWDD2B, VAMP2, RTL10, SMIM10L2B, TPM1, KLHL13, FBXO31, POLRMT, SORD, MIEF1, FAAP24, ZNF48, NIN, CHGA, NBEA, RNF113A, CNTNAP1, PDXDC1, SLC5A3, SPIRE2, CORO1C, TM2D3, KPNA3, GALC, WSCD2, ZCCHC18, NOP56, TM6SF2, GALR1, WNT3, CILP2, CBLN4, SENP3, LRRC49, PIP5K1C, ZNF668, HOMER3, DHX40, FASTKD5, EIF3C, NAA20, C2CD4C, PDXP, BORCS8, MMP24, ASMTL, METTL2A, CRHR1, RBFOX2, DNAJC28, LSM14B, PEG3, MC1R, EIF2S1, RPUSD2, GAS7, BMP2, SPATA2, ZNF615, RGS9, SLC39A9, FKBP1A, VPS53, GPR12, MCOLN1, ZSCAN18, G6PD, PARVB, TEDC2, GID8, MEIOB, GRIA3, ITPKA, ZFP90, ATP2A2, KRABD4, RAPGEFL1, ADORA2A, FXYD7, CATSPERG, NETO2, ARHGAP35, PTCHD1, TRPC5, CHAC1, ZNF222, RACGAP1, LRFN3, NLGN2, CHGB, CNFN, ADAD2, NDUFAF5, RILP, HDAC5, SEPTIN5, CERS3, ZNF845, GEMIN4, AMER1, DNAAF2, COX10, TRIB3, RTL8C, RAE1, PHLPP2, ST8SIA2, CPT1C, ADAMTS5, CDC25B, MMD, ZNF521, NPTX1, GJD2, TCF25, WBP11, MGRN1, STEEP1, ANKRD27, CHAMP1, NPIPA7, KCNJ12
Column: elife-70779-fig8-data2.xlsx-Raw_enrichment_results-Unnamed_1264
Caption: of the adjusted p-value of each term. See also Figure 8—source data 1 and **Figure 8—source data 2**  Enrichment results of the genes in the consensus module (colored ‘turquoise’)

Genes (174): PLEKHD1, CACNG5, UPB1, GRIA3, SS18L1, ZNF821, CCT8, CSNK2A1, GNG2, L3MBTL1, TBCD, CDIN1, P2RX6, FOXK2, HLF, ALKBH5, CHRNA4, TAF4B, PWWP3A, RPRML, ZNF689, TLK2, USB1, RIT2, HOMER2, BMP4, GGN, UBE2O, GCAT, DYRK1B, XIAP, CDH3, SYNGR3, GPATCH1, UQCC1, CDK16, RABGGTA, MEAK7, DET1, TIAM1, DHRS11, SRSF6, THAP10, PFAS, TCF25, YJEFN3, CA12, DOP1B, RPA1, RAD51, DCAF12L2, SIM2, FGF22, SART3, RPTOR, SPATA7, ZNF329, TUBB3, MYADM, SIRPB1, KCNS1, ZBTB45, ZC4H2, TTC5, SVOP, GART, MAB21L1, NCAN, TMEM191C, JPH3, GLOD4, MGRN1, EIF2S3, WIPF2, MC1R, ITPKA, WDR44, NIPA2, ZNF749, NPIPA9, ZFP90, BOLA2, ZNF473, CPNE7, RTL6, ZNF567, ASB7, FAM174B, CLTC, PMEPA1, KLHL13, ARHGDIG, NKRF, AP5S1, SCO1, ASB16, USP12, CHP1, RERG, MACROD2, TBC1D24, CANT1, TMX4, AP2A1, CDK8, ZNF280B, CAMSAP3, TANGO2, NOS2, ARSL, BCR, PHLDB3, ZNF180, GNAZ, ADSL, KLHDC2, ABHD12B, ASIC1, HS3ST3B1, FAAP24, PPP4R4, SPIN2B, LTK, EID2B, PRSS8, FXR2, GLYR1, SUGP2, ZNF512B, SREBF2, BMP2, SLC35G6, DUOX2, TJP3, RAB22A, CACNG2, NPAS1, SMIM10L2B, TGM1, DDRGK1, ARVCF, ATP2A3, BCAS4, SMIM10L2A, NECAB3, ZNF14, INSM1, MCAT, RADX, MOAP1, SNAPC2, ZNF875, DLEU7, IKBKG, ALKBH6, RRN3, ZNF69, SHC2, DMKN, TOMM34, GEMIN4, DGKE, KCNG2, SPPL2C, TMEM229B, PKNOX1, ITFG1, RAPGEFL1, BECN1, PTPRA, PPP2R1A, THUMPD1, IL11, ANAPC7
Column: elife-70779-fig8-data2.xlsx-Raw_enrichment_results-Unnamed_1265
Caption: of the adjusted p-value of each term. See also Figure 8—source data 1 and **Figure 8—source data 2**  Enrichment results of the genes in the consensus module (colored ‘turquoise’)

Genes (171): CDKN3, CYGB, UBE2S, ARG2, GLOD4, UBE2L3, DNAAF9, SAMD10, SLC7A4, MMD, RASL11A, ZNF575, GNAS, MAP1LC3A, ARK2C, CDC6, SYS1, UPK1A, GPATCH1, USP11, SLC5A3, PRR36, TOX2, KLHDC4, U2AF1, NLK, REXO5, HERC1, MC1R, MCHR1, GSKIP, LTK, MMP15, TNFRSF13C, DKC1, UBE3B, KCNS1, DCLK1, MIEF2, MESP1, GPN3, PALM, ZNF529, FGF13, ARSF, TTLL12, TANGO2, CTXN1, VCPKMT, TXNDC16, SLC8A2, POLR2A, RAB40B, NALF2, PLCB1, HLCS, TM6SF2, UBE2G1, CDH3, SMIM10L2A, ZXDB, SRXN1, PVALB, PANK2, MEIS2, TRIM9, RTN4RL1, TM2D3, ADPRM, PRSS36, GPI, SPATA2L, UNC79, RTF1, CORO1C, PTPRO, ZNF569, CYB561, ZNF875, SIRPA, CACNG8, TUBGCP5, BCR, GLYR1, PGAP6, CACNG4, PTGES3L, BAIAP2, XIAP, CABLES2, NTHL1, EFNB3, ZCCHC3, ZNF544, WDR44, CA4, KCNQ2, WIPF2, MRM3, ANKRD54, NAPB, RPAP1, MRM1, SMARCA1, CFAP119, LRRC37A, CILP2, HNRNPL, MADCAM1, ZNF74, NOP9, STEEP1, ADNP, CCDC177, PSMC4, PSMD7, LRRC28, BMERB1, TTC8, MATK, RABGGTA, DEF8, KCTD1, ATP6V0C, ATXN7L3, PARP2, ARMC6, PCSK2, ATF5, GDAP1L1, GRK3, WASF3, VAPB, HAS3, AKAP1, MIS18A, USP10, TOMM40, ZNF286A, AVP, RAB22A, PHKB, ZNF626, UPF3B, RNASEH2B, SMARCD1, KCNC3, CHAF1B, ZNF28, CBX8, MAZ, GNAZ, NAGPA, ZNF878, AFG2B, ZNF416, TUBB3, NPEPPS, SIRAL2, NR2E3, DYRK1B, PDK3, ADCYAP1, SLC66A2, GCHFR, RNF128, RANGRF, SLC2A11, BTBD1, SPAG4, APC2
Column: elife-70779-fig8-data2.xlsx-Raw_enrichment_results-Unnamed_1266
Caption: of the adjusted p-value of each term. See also Figure 8—source data 1 and **Figure 8—source data 2**  Enrichment results of the genes in the consensus module (colored ‘turquoise’)

Genes (172): ZNF546, MESP2, RNF113A, XRCC1, SLC8A3, URB1, CFAP20, LDAF1, SOHLH2, WFDC2, SPRED1, TANGO6, TUBB3, VRK1, SCARF2, ST8SIA5, ATRN, SGSM2, MISP, LRP3, SENP8, LPIN2, KRT222, ZNF181, CDH2, TRIM72, LAMP5, PSMC4, YPEL1, ADNP2, ACE, PDPK1, ZNF628, APPBP2, NDEL1, FBXL19, VPREB3, GPR12, TGFBR3L, SYNDIG1, ZNF473, KCNE2, LDOC1, RAB11FIP3, PKD1, ZNF569, KIAA0513, RDH11, SEPTIN3, DOC2B, TM6SF1, SACK1G, ZNF66, TBCD, LONP2, HCN2, PVALEF, NOG, ZNF584, EDN3, CLPTM1, FITM2, ZNF468, ALG1, MPPED1, ARHGDIG, CHTF8, PHF20, ZCCHC12, EEF1A2, FBXO27, RPAP1, ZNF567, MXRA7, ATL1, KCNJ6, VPS39, STS, CBX4, RNF24, LZTS3, LYSMD4, FLT3, CHD3, OCRL, SLC25A42, GIT2, RHOV, PAK5, RTN4R, HAP1, ASB2, GNAS, CSNK1G1, BCR, TIMM22, GGT7, GDE1, MPP1, ZIK1, MEIOC, ZSWIM9, NKRF, PLEKHA5, SEZ6L, TMEM191C, MRM3, LETMD1, ZNF93, EIF3L, SLC30A4, RNF43, GLG1, ACACA, YJEFN3, ST13, GNG2, PSMD12, TRIB3, GID8, PROSER3, PIGT, KLHL33, GPR137C, BFSP1, MBOAT7, DLG3, TMEM97, PLK5, PDXK, ZFR2, CABIN1, KCTD17, UTP14A, NOP9, MAP2K4, TTC19, TBC1D8B, TDP1, ARHGEF9, LRRC37A2, SIM2, SCRT2, ABCC1, NYNRIN, SPNS2, METTL22, CDT1, DEF8, TBKBP1, INTS6, MAGEL2, ZNF563, PRRT2, SMARCA1, RUNDC1, PDYN, FAM216A, UBE3B, TCEA2, GCH1, MOCS3, ASPDH, ZNF570, ITPKA, SLC9A6, GTSE1, ZNF41, ELAVL1, FANCA, LANCL3, SENP3
Column: elife-70779-fig8-data2.xlsx-Raw_enrichment_results-Unnamed_1267
Caption: of the adjusted p-value of each term. See also Figure 8—source data 1 and **Figure 8—source data 2**  Enrichment results of the genes in the consensus module (colored ‘turquoise’)

Genes (172): TCP10L, N4BP1, VMA12, METTL22, RAB26, GIT2, NYNRIN, GPI, ARL17A, UBE2L3, NOMO3, ANKEF1, XK, C2CD4C, SERINC3, LTK, GEMIN7, MAPK1, ATP2A2, CHRNA4, ZMYM3, CTXN2, ADISSP, DEF8, PGAP6, UTP4, SULT4A1, DLGAP1, PIF1, B9D1, ACTN1, C1GALT1C1, CERK, PLPPR3, ABR, PYDC1, VPS18, RBBP9, CSRNP2, ACLY, CBFA2T3, CTSA, VAT1, TTPAL, TIMM22, PRPS1, TBC1D16, DRICH1, ABAT, ASB7, TXNDC16, CENPV, PARP6, WDHD1, BCL11B, B4GALT6, NMRK2, SLC25A14, HAS3, PIP4P1, TMEM143, HDHD2, DGKE, CRYM, SGSM1, ZNF430, PAK5, STMN3, TMEM272, ZG16B, IGSF5, MYH10, SEPTIN6, MRPL10, ZNF546, LSM14B, MTMR4, MAGEC3, FSCN2, ZNF132, SCARF2, SIM2, PPTC7, NKRF, CSNK2A2, CCNA1, ADAM11, GDPGP1, OPRL1, KPNA2, SYT3, LIAT1, POLRMT, SSTR3, MYBBP1A, ACOT8, CDIPT, GNPNAT1, QTGAL, KLHL22, PBX4, MTUS2, LDOC1, AMER1, STXBP6, RAB40C, TSLIG3B, APMAP, ADAMTS10, GSE1, ARHGAP36, KCNG1, ZNF530, SHROOM2, BORCS8, ADAM21, JMJD6, LENG9, KRT23, NDN, SYNJ1, PRNP, ZNF106, CCDC106, ALOXE3, ZNF570, NIN, ASPHD2, ZNF66, OTUB2, TCF20, ZNF829, MNT, CMAS, FAM110A, KCNH6, ZC3H7B, FXR2, THUMPD1, DHPS, SLC16A8, BRCC3, EPB41L1, SNAPC2, KLF16, STK35, NPHS1, UTP14A, DDRGK1, CCNP, ARHGAP44, MYADM, STX1B, USP12, KCNN4, GSS, ELK1, GATD3, ZNRF1, TADA2A, BCAS3, ZNF793, ZNF30, SRXN1, HLCS, EDN3, ZSCAN2, SPIRE2, PSMC1, KCNC3, UPB1, LRFN1
Column: elife-70779-fig8-data2.xlsx-Raw_enrichment_results-Unnamed_1268
Caption: of the adjusted p-value of each term. See also Figure 8—source data 1 and **Figure 8—source data 2**  Enrichment results of the genes in the consensus module (colored ‘turquoise’)

Genes (170): TCF25, CASKIN1, CABIN1, REXO5, FGF22, RPAP1, STXBP6, MED16, GNPNAT1, BAIAP2L2, HES7, ZNF540, ABR, XIAP, PPP1R37, EEF2K, ARHGAP36, IFNAR1, SLC25A15, ELFN2, POU6F1, DYNLT3, ANKEF1, YPEL1, GALNT16, LPIN2, AKAP1, ZNF426, PLD3, CLCN4, SYNGR4, LOC102724594, ATP7B, RASL11A, MFSD11, AFF2, SLC7A1, RAP1GAP2, KLK5, GPR137C, TEF, GAREM1, CACNG8, SEC23B, CUX2, ZNF843, CTIF, CSNK1G2, ARSG, KRT17, PCP4, RSPO4, CPNE7, ST8SIA1, CTXN1, DNAJC5, KLHL22, AIRE, ABAT, PI4KA, ZNF219, GRK3, MAGEC3, DUSP14, ZNF335, TMEM186, SLC25A14, C16orf95, TM2D3, NSF, NOP56, PKIG, SYNE4, TLK2, NHSL2, SLC23A2, CHAC1, NBR1, MTFMT, KCTD13, GARIN5A, ACSL4, ZBTB45, FBXW9, SERINC3, ALOX15, PIGQ, HLCS, SP6, NIP7, ZNF134, RHBDL1, ENDOV, CCDC47, NOVA1, HRH3, EFTUD2, ABHD12B, CHTF8, LYPD5, AKAIN1, SCRT2, ELAC2, SHC2, RAB39B, KCNQ2, ZNF630, ENTPD6, FBXO34, SMG8, GINS3, ARHGDIA, FLYWCH1, ISM1, RNF113A, CYP46A1, BMP4, RNF112, ZNF668, ZNF774, ZNF875, ANAPC7, DYRK1A, DBNDD1, GAS7, ATP9A, CDC25B, SGSM1, SHBG, ZFP1, SNRPN, DNAAF9, ZNF430, DLGAP4, ZNF780A, SYNJ1, ZBTB7A, MMP24OS, GP6, LRRC57, NCAN, RRP7A, ZNF385C, TAFA5, ATP2A2, CELF6, EPN1, SLC12A1, DDX24, RTL6, CBLN1, STK26, ZNF287, SELENOV, PDCD2L, ZNF208, ZNF14, HPS4, UPK1A, ZSWIM3, ADAM20, ZC4H2, ZNF592, CALM1, LSM14B, VPS53, CRK, RASGRP1, SEPTIN6, PPM1F
Column: elife-70779-fig8-data2.xlsx-Raw_enrichment_results-Unnamed_1269
Caption: of the adjusted p-value of each term. See also Figure 8—source data 1 and **Figure 8—source data 2**  Enrichment results of the genes in the consensus module (colored ‘turquoise’)

Genes (175): HCCS, TMEM255A, MYO5B, TBC1D3L, VAMP2, DBNDD1, DOC2A, C2CD5, ZNF93, HAP1, SPTBN4, WDR24, SLC43A2, FAM110A, DUT, GLTPD2, PDCD7, NNAT, GNRH2, EFNB3, TMED6, ARL4D, HAUS2, TM6SF2, PNPO, SLC12A5, EPB41L3, MAPK1, FSIP1, DOC2B, GEMIN4, ZNF493, FBXO31, COX10, ALG12, TTC9, GDPD1, ZSCAN5A, CRK, MADCAM1, TTC7B, PACSIN2, NPIPA9, GPC3, TK1, KREMEN2, DNAJC28, ZNF671, SEZ6L, TNPO2, UBL3, PPP4R4, MTMR4, CDS2, CDKN3, ZCCHC3, SNAP25, CITED1, CABLES2, ZNF529, BMP4, SCN4A, NUP50, SLC35F4, PITPNB, SLC39A9, ATP6AP2, RNF24, GNAZ, NMT1, SUPT16H, CCDC144A, DNAL4, SLC24A3, PI4KA, POLR3E, UNC119, NDRG4, MAFG, DCX, SIPA1L3, SNAP29, FTSJ1, VPS39, TMLHE, ASPHD2, SNURF, NKPD1, KCNH4, UNC45A, ZFP64, ARIH1, PYGB, RBM11, PMM2, CHP1, PALM, EML1, RAB40C, BRAP, AKAIN1, FLT3, UTP4, MBOAT7, PGP, ZNF181, CFAP410, GPN3, MMP24, RDH13, ARHGDIG, ZNF91, ADAMTS10, AR, LDAF1, SCO1, MAP3K10, KBTBD6, CSDC2, STK26, PRDM15, NPTX1, NPHS1, EEF1A2, SLC4A8, ADAT1, NDUFAF5, ZNF512B, SLC47A1, SMARCA1, ZNF562, ASPDH, CDH22, P2RX5, TANC2, ANKRD24, TRIM9, SS18L1, ALG11, ZNF235, TUBB3, BTBD2, UPF3B, ALPK3, HS6ST2, ANAPC7, NOVA1, COG1, GCAT, ATRN, ASXL3, ADORA2A, PRSS8, HEATR3, TTC3, GART, YWHAB, CTSA, PKIG, GNPNAT1, TMEM74B, RUSF1, KLK10, EID2B, ZNF793, TMEM186, WNT3, HSFX1, SLITRK4, AP5S1, PCP4, GRIN2D, SPATA2L, R3HDM4, COCH
Column: elife-70779-fig8-data2.xlsx-Raw_enrichment_results-Unnamed_1270
Caption: of the adjusted p-value of each term. See also Figure 8—source data 1 and **Figure 8—source data 2**  Enrichment results of the genes in the consensus module (colored ‘turquoise’)

Genes (173): SLC43A2, MAPK3, CRYM, HECTD4, SPRY3, NRSN2, PRNP, SUMO3, RCCD1, RAB37, KBTBD7, NRIP1, EPS8L1, LIAT1, HTR2C, EVL, HRH3, NIP7, SPAG4, SCN8A, PANK2, ARMH4, SNAP29, RILP, SLC5A3, ARHGAP28, ZNF814, GPR179, DOC2B, STMN3, TFF3, GART, PKMYT1, PLD6, KCNAB3, PLEKHD1, FANCA, JPH3, SNPH, GABRB3, GLOD4, ASPHD2, HS3ST3B1, PIGS, KCNJ14, SIRAL2, ACBD4, HS6ST2, DUSP3, SYNE4, ZNF106, TUNAR, ZNF30, MAMLD1, COPS2, RPTOR, TP53RK, ZNF93, ADISSP, TMEM200C, RNPS1, ZNF426, CABLES2, COCH, TMEM191C, JSRP1, ZNF382, HPS4, ACLY, KATNAL1, ZNF582, MBD1, LRRC4B, PGAP6, CYB561, CKAP2, NTRK3, PPM1E, SLC16A8, RAB2B, KISS1R, PPM1F, BBS4, TOMM34, TTC9B, SIPA1L3, NOL4, BLOC1S3, CDYL2, CDR2, GOT2, TCEA2, RSPO4, GNG13, TTLL1, DYRK1B, CDKN3, TERF2, DYRK1A, STRN3, GNG2, NAA20, DESI1, C1GALT1C1, BMP4, CDH22, MAP3K9, TBC1D25, PJA1, MINK1, RHBDL1, RPRML, PGS1, FAM216A, LTBP4, YWHAB, PFAS, AKAP10, SLC37A1, ADPRM, TMEM255A, GINS1, NFE2L1, ZNF91, YPEL2, ZNF675, ZNF285, FSD1, HACD3, GID8, NOTUM, PMM2, HCN2, CASK, TMEM62, PRSS36, DPF1, RDH13, HAPSTR1, TOX3, MLX, RTBDN, CAMKK1, PANX2, RTF1, ZNF267, OCRL, LRRC37A3, ZNF682, SLC7A1, TSHZ2, GCH1, UPB1, BTBD3, MSL3, GPN3, ZNF711, PCSK2, GPR176, RPS6KA5, XBP1, CBX6, DEF8, VSTM2L, PIN1, BCAT1, CHGB, VSIG10L, RTL8C, AVP, BCR, HPRT1, PLPPR3
Column: elife-70779-fig8-data2.xlsx-Raw_enrichment_results-Unnamed_1271
Caption: of the adjusted p-value of each term. See also Figure 8—source data 1 and **Figure 8—source data 2**  Enrichment results of the genes in the consensus module (colored ‘turquoise’)

Genes (174): KPNB1, GTSE1, CENPN, POLR3F, FSCN2, UBL3, TMEM74B, DOK5, PRRG3, SLC9A6, PDZD9, JPT1, KREMEN1, HAS1, TOX4, ZNF675, RAC3, ZNF682, ISM1, BAIAP2L2, RILP, FGF22, HPRT1, WDHD1, RGS9, MAP2K1, P2RX6, CCNP, SPIRE2, SLC23A2, FKBP1A, ZNF667, CCDC177, CD99L2, PTPRM, GCH1, UBOX5, ABCA3, CYTH2, SLC37A1, B4GALT5, SLC9A7, PPTC7, RAB40C, GDE1, CABLES2, DHX40, FAM222B, MAP2K4, USP22, C14orf132, MPND, SLC5A3, MPP3, NANP, TRIM72, TERF2, SUGT1, GPR68, SLC25A14, CDH8, NUMBL, SIPA1L3, RETREG3, CLDN6, TPSB2, KLHL13, RPH3AL, NDEL1, KLHDC4, DACT1, VWA8, CFAP61, GNG7, ZNF48, FLCN, TRIB3, SHFL, CDKN3, FAM216A, MTRF1, GABRA5, C17orf107, ITPKA, PHOSPHO1, NOB1, ZNF286A, KCNQ2, PSMC4, SYS1, GRIA3, ALOX12B, ZFY, PRC1, GGN, SPINT2, GRIN2A, ZSCAN18, WDR24, ACE, CDC25B, DENND6B, HEXIM1, PKNOX1, PABIR2, TXNDC16, TTC3, SOCS7, CCNDBP1, TRIM37, GALK2, ZNF681, LRRC57, ZNF626, TIMP2, MAPRE2, STRN3, ZNF385C, MEI1, DLG3, MRM3, UBE2L5, SLC32A1, UBE2L3, FARSA, DEGS2, AP4S1, MGAT3, ZNF280B, KRAS, HPS4, EIF2AK4, DET1, MED16, HCN4, RPH3A, SULF2, PPP1R12C, ARHGAP28, ZNF567, RPGRIP1L, GRK3, TTLL12, RBM12, VPS53, ZNF562, ATP2A3, SYT3, GID8, RGS6, MARK4, ALKBH6, PVR, FIGNL2, FRMPD4, TP53TG3D, KCNS1, ADRA1D, POLR2E, PLCB1, OPRL1, SKA1, PCSK1N, ADARB1, RPA1, MN1, USP25, USP7, DIAPH2, VPREB3, EPS8L1, DNAJC5, FXYD7, HS3ST2
Column: elife-70779-fig8-data2.xlsx-Raw_enrichment_results-Unnamed_1272
Caption: of the adjusted p-value of each term. See also Figure 8—source data 1 and **Figure 8—source data 2**  Enrichment results of the genes in the consensus module (colored ‘turquoise’)

Genes (175): LOC102724594, CLIP3, RBBP9, CTU2, CUX2, CCDC88C, AP1B1, CATSPERG, SLC8A3, ZNF726, CACNG5, MED9, TMEM184B, SEZ6L, MESP1, DISP2, DTX1, TEKT5, SBF1, DBNDD1, RHBDL1, NDUFAF5, CAMTA2, ZFP28, CCNF, GABRG3, SRP54, GPR137C, NAPB, MPPED1, SIRPA, FTO, WDHD1, GNAZ, FBXL19, ZNF544, CANT1, SPATA2, VPS35, LTK, PKNOX1, ZNF626, ZNF213, SNPH, CERK, RAE1, CBARP, SACK1D, GABRA3, HES7, SULT2B1, PCDH19, FBXO34, NONO, UBE2I, WDR4, DUS1L, PPM1F, CMIP, U2AF1, EEF1A2, SMG8, HAUS2, ZNF681, NOB1, PABIR2, DYRK1A, ZNF829, EGLN2, HEXIM2, R3HDM4, PRNP, ACVR1B, GEMIN4, SLC39A6, CSNK2A1, LIAT1, TCF25, PGRMC1, SGSM1, SLC5A2, ZSCAN29, DTWD1, KCNH4, EEF2K, SLC35A2, ZNF66, CNMD, XIAP, UBXN6, USP31, RAB12, DPF1, CDK16, KLK10, SLC7A4, TM7SF3, MYH10, ZNF546, PCBP3, TIMM22, GCH1, REXO5, GABRQ, ANGPTL6, MCTS2, PHF20, CCDC47, KCNJ12, REM2, SMIM10L2B, PLCB4, PLPPR3, WARS1, CHAF1B, SREBF2, NPTN, DCC, TBKBP1, B4GALT5, GID8, HSPH1, MPP2, FBXL16, KATNAL1, KCNB1, DMKN, PIN1, LDOC1, ERCC2, GSKIP, PANK2, ZWILCH, MIEF1, CHRNA4, MN1, TTC19, CDS2, CHODL, VPS33B, VWA8, PITPNB, PLD3, DAAM1, RAD23A, SMARCA1, TUBG1, UBE2G1, GGA3, RTN4RL1, TOMM40, DGKH, BICDL2, SPRED3, BEAN1, FASTKD5, PPTC7, CLTC, DCAF4, FLOT2, SYT5, RPA1, ZNF512B, EPOP, EXOSC6, ARHGAP44, HAPSTR1, PRPS2, DIRAS1, PIGT, ARHGAP36, NXPH3, ARHGDIA, AP4S1, ZNF615
Column: elife-70779-fig8-data2.xlsx-Raw_enrichment_results-Unnamed_1273
Caption: of the adjusted p-value of each term. See also Figure 8—source data 1 and **Figure 8—source data 2**  Enrichment results of the genes in the consensus module (colored ‘turquoise’)

Genes (174): POLR1G, RPAP1, STK26, EFNA2, ZNF213, CATSPERG, U2AF1, BRAP, ZNF430, SULT4A1, WFDC2, CD276, PIM2, STX1B, DDX54, NACC1, CSTF2, KISS1R, COL6A1, SAMD10, ACOT8, RUSF1, CDH13, GRIN2A, AKAP11, TAMALIN, TRMT6, GLOD4, INSM2, VSTM2B, UBE2L5, DOC2B, RBM11, SPTBN4, KNSTRN, NCAM2, LZTS3, SEMA6B, RRP1B, SEZ6, MED21, SHFL, ZNF280B, GNPNAT1, MC1R, RTN4RL1, RBM23, PIP4K2B, FASN, TBC1D22A, TNFRSF13C, ZNF585A, ZNF726, SPATA2, KCNJ4, SPOP, NOS2, LSM12, ERVK3-1, DBP, AARS1, SMIM10L2A, GH1, SRP54, SPNS2, FBXO34, CES5A, YPEL2, SIM2, FKBP1A, CBX4, STMN3, PTGIS, B3GLCT, GABRQ, POLR3E, PPP2R1A, BAIAP3, VAMP2, ASPHD2, PPP6R1, ENTREP2, ABR, FMNL1, THOP1, SLITRK4, SYNDIG1, CMTM1, DDX3Y, WDHD1, PROSER3, ATP6V0A1, SRXN1, CDT1, DCAF12L2, BEGAIN, ADNP, EXOSC6, CHRNA4, BCR, OR1F1, ICAM5, ZNF470, LCTL, RYR1, WDR24, MED6, ORC6, UBE2L3, SP6, NKRF, TUBGCP4, XBP1, SMIM10L2B, PCDH8, MTCL1, JKAMP, MBD2, MAFG, GGN, VPS53, CLPTM1, OCRL, CACNA1I, KCNQ2, MED16, ZNF649, ZFP3, TMEM62, MOCOS, GNG13, GRK3, TUBG2, TRIP11, TRAPPC2, ELAC2, NSDHL, SHANK3, RCVRN, LRRN4, TOP1, MAP3K10, PTRH2, ZFYVE1, TVP23A, PMEPA1, RAI1, B9D2, GRB2, MESP2, EARS2, USP11, ZNF66, CITED1, SV2B, NEFH, SEC23B, STK35, SLC35F4, ZNF529, CENPV, VRK1, MACROD2, SGSM2, TPX2, LAMP5, SLC27A2, CACNG4, TEDC2, KCNJ6, DLGAP4, LDAF1, DGKH, RNF24
Column: elife-70779-fig8-data2.xlsx-Raw_enrichment_results-Unnamed_1274
Caption: of the adjusted p-value of each term. See also Figure 8—source data 1 and **Figure 8—source data 2**  Enrichment results of the genes in the consensus module (colored ‘turquoise’)

Genes (172): FBXL16, PRSS8, TBC1D24, DLK1, JOSD1, SEPTIN6, ZNF57, FHOD3, CACNG1, ZNF468, PTPRT, BRSK1, POLR2E, PNPLA5, HDIP1, CDKN2D, CCNP, HLCS, C19orf12, DRICH1, LASP1, APMAP, BAHD1, ADAMTS5, KRABD5, PRMT5, TP53BP1, RIOX1, NSMCE3, YPEL1, FBXO34, TIPE1, INSYN1, MAP3K14, CRYM, SMIM45, HSPH1, NSDHL, CCR10, CSNK1D, GEMIN4, PRR15L, GLRA2, INSM2, PCP4, TBC1D16, IER2, FAM117A, WDR7, TAFA5, DDRGK1, AKAP11, DHX40, GDPGP1, NRIP1, SLC25A17, UBFD1, AAGAB, NR4A1, PCDH20, AARS1, RMI2, GNAO1, BCAS4, KCNQ2, R3HDM4, ATF7IP2, PNMA3, ALOX15, ZNF615, DNAJC5, BMP4, PEG3, TIMM8A, MNT, B4GALT5, KL, SARM1, RANGRF, ST3GAL2, SCRT2, ST8SIA2, GIT1, CTSA, CACNA1H, ZNF778, DPH1, ANGPTL6, APPBP2, EEF1A2, VPS39, ATP1A3, PLCXD1, CMTM4, VSTM2B, THOC5, ZNF875, COASY, ZNF263, RPH3AL, AFF2, UTP14A, PAK5, RTN1, TOM1L2, GAS7, CRK, SCN4A, OTUD5, PWWP3A, BMP2, HS6ST2, TTC9, DACT1, SLC9A6, XKR7, NUP88, ACOT8, FTCD, GGN, SEZ6L, LTBP4, RALGAPA1, PTPRA, GABPB1, BCL11B, BMAL2, OPRL1, TMX4, MN1, TUBB3, NECAB2, HNRNPL, NDRG3, FOSB, RALBP1, MRM3, SLC24A3, SPRED3, SIRPB1, ZNF493, SYNE4, RRP1B, MOCS3, EVPL, CDR2, MYADML2, GNAZ, HECTD4, ARMH4, ENOX1, CA11, VAPB, G6PC3, NAP1L2, KREMEN1, PPP1R37, UNKL, ZNF430, BFSP1, COX10, SYN1, ADRA1D, ZNF584, SMARCA1, LGMN, CCDC144A, ZNF382, TMSB4Y, ZSCAN29, PDXK, RITA1
Column: elife-70779-fig8-data2.xlsx-Raw_enrichment_results-Unnamed_1275
Caption: of the adjusted p-value of each term. See also Figure 8—source data 1 and **Figure 8—source data 2**  Enrichment results of the genes in the consensus module (colored ‘turquoise’)

Genes (173): PLD6, ZNF512B, PLCB1, DACT1, PNPLA3, ENTPD6, SLC35F4, CDKN3, PNMA6A, DNMT3B, EEF1A2, FGF13, SLC43A2, BRMS1L, ZNF714, CA7, ADNP, SLC16A2, FAM110A, STMN3, SIX4, ZNF304, PPP2R1A, CBARP, NBEA, FUT1, KAT14, SPATC1L, ZNF77, ALKBH6, AP1B1, PPM1F, TEKT5, UPF3B, GALR2, ST13, DYRK1A, ENOX1, DNAL4, CHRNA7, SNN, KRT86, RALGAPA1, CLTRN, LRRC37A3, CHP2, ZNF569, LIAT1, MLX, DSN1, FAM174B, CELF4, TMX4, CLTC, NDEL1, PDZD9, RPAIN, SGSM2, CARM1, ACOT4, ELK1, SEPTIN3, NAA20, DMXL2, VAPA, ZNF208, TIMM22, PNMA3, RPUSD2, RYR1, ZNF567, KLHL42, ENDOV, ATP6V0C, MAP1A, SNAP25, C17orf107, NKPD1, BCR, EML1, RPH3A, SRSF6, TRIM72, NEDD4L, KLHL1, SIRPA, STOML1, CLCN7, RINL, ZNF267, ICAM5, C15orf61, PRDM15, B3GLCT, DRG2, ZNF324B, RASL10A, UBOX5, LASP1NB, NETO2, NUMBL, PRNP, ASMTL, C19orf12, CPNE7, DAAM1, UTP14A, ASPHD2, GPC3, HDAC5, PLD3, PSMD12, ZNF106, SPATA2, TMEM185A, SPRED3, HS3ST2, MAP3K9, UNC119, SPPL2C, HS3ST3B1, TUBGCP4, SCO1, ZNF774, CHGA, RAP1GAP2, GNG13, HSP90AA1, SLC2A11, FOXK2, METTL2A, NLGN4Y, CORO6, ZNF335, PTPRS, ARHGAP36, GATD3, CYP24A1, ZSWIM3, GLA, PDXK, NFE2L1, PITPNB, PLBD2, ZNF845, IL11, LDOC1, CCNE1, NOTUM, RTN2, AMFR, GLOD4, GRIPAP1, SLC38A8, CNTNAP1, DNAAF9, TPSB2, CACNA1A, TIGD7, NRIP1, APC2, VAC14, ZNF574, KISS1R, SERP2, CABP7, SLC7A8, MOV10L1, HEMK2, GNAS, KAT7, DEF8, USP25
Column: elife-70779-fig8-data2.xlsx-Raw_enrichment_results-Unnamed_1276
Caption: of the adjusted p-value of each term. See also Figure 8—source data 1 and **Figure 8—source data 2**  Enrichment results of the genes in the consensus module (colored ‘turquoise’)

Genes (175): CALB2, KRT81, ITGA3, NPTXR, L3MBTL2, LYSMD4, MYH10, ZGLP1, RSPH14, EEF2K, ZNF324, ZNF749, XBP1, ZNF286A, PNMA6A, TSHZ3, DNAJC5, NUP93, SLC25A14, STS, EDN3, MZT1, TLK2, RILP, NAPG, ARMH4, RCCD1, RRAD, ABR, GCH1, DTX1, NPTX1, ITFG1, CACNB1, PRDM15, SAFB, PPP1R3E, RGS6, SAMD10, FBXO27, TVP23A, NANP, MAPT, PTGES3L, MC4R, ZSWIM4, SLC2A11, CAMTA2, FRY, TRAF3, ALKBH5, SERP2, USP25, ATRN, UBE2Z, SPRING1, FLCN, BRMS1L, HUNK, EVL, NEFH, CAMKK1, PTRH2, CKMT1B, RNF157, ANKEF1, VPS53, MYADM, TFE3, HPRT1, SSTR1, SEC23B, CHODL, BCAS4, LYSMD2, RGS9, GATD3, RLIM, RAD51, DENND6B, RYR1, CTSA, PLK5, HNRNPL, YIPF2, DBNDD1, KPNA2, SLC12A6, ZNF174, CABIN1, FAHD1, SLC38A6, UBE2I, RAB40B, MNT, BTBD3, HROB, PDPK1, AP1B1, SIAH3, TCF20, ARMCX1, STK26, INSM1, DOK5, MN1, EFNA2, MRM3, MOCS3, RAC3, MOAP1, NECAB3, PTHLH, CCNE1, TP53TG3D, RSPO4, OR2C1, PDYN, PYDC1, SAMM50, CBARP, MAP1A, FASTKD5, MBTPS1, UBE2S, PRRG3, PLCB1, WDR4, TXNDC11, ZNF610, DAAM1, NF1, EGLN2, TLE6, ZNF91, VSTM2L, PITPNM3, ISLR2, SLC23A2, CFAP410, AFF2, ZNF628, RNF113A, LRRC57, AP1S2, STMN3, PRKCB, ZNF570, PNMA6F, DEDD2, MAB21L1, PNMA1, PPIP5K1, EARS2, QPCTL, ZNF493, TP53RK, DHDH, BLOC1S3, ALDOC, CACNA1H, PCNT, ARK2C, CD99L2, JKAMP, GDAP1L1, ZNF630, ADPRM, MAP2K5, ZNF529, CCDC157, CCR10, HIPK4, ZNF829, SPATA2L
Column: elife-70779-fig8-data2.xlsx-Raw_enrichment_results-Unnamed_1277
Caption: of the adjusted p-value of each term. See also Figure 8—source data 1 and **Figure 8—source data 2**  Enrichment results of the genes in the consensus module (colored ‘turquoise’)

Genes (173): CES3, KCNG1, CYP1A1, FDX2, ZNF410, ZNF843, ZNF540, HAUS2, RPTOR, CKMT1B, CCDC120, ARL2BP, KREMEN1, ATP2A3, CCDC106, GCHFR, PAK5, CHODL, ST8SIA5, PABIR2, SLC24A3, APC2, SLC32A1, PDK2, FAM222B, TPSB2, NEXMIF, BAIAP3, ARMCX3, CCDC91, IDS, ADNP, RUNDC1, ZNF628, MIEF2, ZNF335, CLEC16A, KLF5, CABIN1, DACT1, PRKCG, BCR, ZNF567, FTSJ1, ZC3H7A, ZNF597, CACNG3, SUMO3, LIN7B, ACR, CACNG5, DOC2B, ZNF526, DDX54, SEC23A, RBBP7, PRC1, KL, B9D2, SSTR1, JKAMP, SULF2, THOC5, TCEA2, POLR3E, CBLN4, DNAJC5, FANCA, ZNF512B, ZNF585A, CNTNAP1, PALM3, ZNF208, TIMM22, KCTD4, PHOSPHO1, ZNF528, CA4, GNAL, CRK, RNF215, HNRNPL, FITM2, AIRE, ADORA2A, ANKRD27, CDS2, UBE2O, ARHGAP36, TBCD, LPCAT4, STAC2, TTC19, RPA1, NTHL1, MED9, SHROOM2, MAP1LC3A, AMN, RNFT2, SUCLA2, ACE, RCVRN, TIMM29, LRRC37B, TASP1, VPS35, PWWP3A, RAP1GAP2, FBXO27, DCLK1, RANGAP1, KIAA0753, MIS18A, GEMIN4, RRP7A, RTN1, ZFP3, CBX6, SLC22A17, GPC3, KRT8, MCTS2, DCAF4, PKNOX1, ZNF675, DEGS2, CERS3, TMOD2, DUS1L, MPPE1, STK35, LRFN1, UBR7, ZNF174, ZBTB45, TRPM2, SLC37A1, LSM14B, NAPB, CDC50B, TMEM74B, TLE5, VN1R1, DMWD, MARK4, ARSG, GRIA3, SPTBN4, LRRC37A2, FAM171A2, TMEM121B, LZTS3, ADISSP, ZFP92, TNFRSF11A, RTL6, PHKB, HSDL1, CKMT1A, HSD11B1L, MAP2K4, NEFH, APP, REXO1, ZG16B, PPIP5K1, XBP1, PHLPP2, FBXO34, UBFD1, SKOR1, GABRQ
Column: elife-70779-fig8-data2.xlsx-Raw_enrichment_results-Unnamed_1278
Caption: of the adjusted p-value of each term. See also Figure 8—source data 1 and **Figure 8—source data 2**  Enrichment results of the genes in the consensus module (colored ‘turquoise’)

Paper: PMC9005191 (part 108 of 167)
